Paper: PMC7060565
Source: Rummagene, which extracts columns of genes from supplementary tables. Genes are given as human symbols even where the study used another organism, and not in the table's order.

Column: 13148_2020_831_MOESM1_ESM.xlsx-Supp_table_1-Unnamed_3
Caption: of a melanoma family compared to healthy controls (Fig. 2, Table 2, Supplementary Table **1**)  Additional file 1: Table S1. Methylation levels (β-value) and cancer genes information of all 6 significant upregulated CpGs in all subjects (n=10). Table S2. Methylation levels (β-value) and cancer genes information of all 35 significant downregulated CpGs in all subjects (n=10)
Genes (5): RABGGTB SFSWAP SND1 THAP1 ZNF638

Column: 13148_2020_831_MOESM1_ESM.xlsx-Supp_table_2-Unnamed_3
Genes (35): BRCA1 C1orf210 CEACAM19 CRYBA4 CRYBB3 DNASE2 DRC11 DUXA EYA3 FBXW8 FYB1 GEMIN6 GNGT1 HLA-DOB IL20RA ITGAM KCNAB1 LMBRD2 LMOD2 NHERF4 OR11H4 OR7E24 PATE2 PROCR PTPMT1 ROS1 SLC16A14 SPAM1 STOML3 TACC2 UNC93A WDR19 WDR72 ZDHHC5 ZNF106

Column: 13148_2020_Article_831.nxml--Gene_ID
Caption: values in both affected members of a melanoma family compared to healthy controls (Fig. **2**)  Methylation levels (Δβ value) in all 6 significant upregulated CpGs in all subjects (n = 10)I_2Δβ valuebRABGGTBSND1SCAF11ZNF638THAP1SFSWAP
Genes (6): RABGGTB SCAF11 SFSWAP SND1 THAP1 ZNF638
